Paper: PMC10203004
Source: Rummagene, which extracts columns of genes from supplementary tables. Genes are given as human symbols even where the study used another organism, and not in the table's order.

Column: 12094_2022_3069_MOESM7_ESM.xlsx-cox-id
Caption: Supplementary file7 (XLSX 16 KB)
Genes (76): AKR1B1 APC ASH1L ATRX BCKDHB BCKDK BCL2 BRAF BRCA1 CARM1 CASP3 CCND2 CMTR1 CMTR2 CREB1 CTCF CYP2E1 CYP3A5 DNMT3A DPH5 ECHS1 EED EGFR ETFB EZH2 FMR1 FTO G6PD GNAS GRINA GSTP1 HIF1A HRAS HRH1 HSD17B10 INSR KMT2C KMT2E MAPK3 MAPT METTL21A MGMT MPG MSH6 MTAP MTF2 NR1H2 NR3C1 NSDHL NTMT1 NUDT1 PEMT PIK3CA PMS2 PRMT2 PRMT3 PTEN PYCARD RBBP5 RNMT RUNX3 SETD2 SETD6 SETDB1 SIRT1 SMAD4 SOCS1 SOD1 SRC SUV39H2 SUZ12 TGFB1 THBS1 TRMT112 WDR77 ZNF445

Column: 12094_2022_3069_MOESM6_ESM.xlsx-Sheet1-Gene_Symbol
Caption: Supplementary file6 (XLSX 41 KB)
Genes (361): ABCB1 ABCC2 ABCG2 ACADSB ACAT1 ACAT2 ACHE ACP1 AHCY AKR1B1 AKT1 ALB ALDH1A1 ALKBH1 AMACR APC APEX1 APOE APP AR AS3MT ASH1L ASH2L ATM ATRX BAX BCKDHA BCKDHB BCKDK BCL2 BDNF BRAF BRCA1 BRCA2 BUD23 CACNA1G CAMK2G CARM1 CASP3 CASP8 CAV1 CBS CBX1 CBX3 CBX5 CCND1 CCND2 CDH1 CDH13 CDK2 CDKN1A CDKN2A CDKN2B CDKN3 CES1 CHEK2 CHTOP CMTR1 CMTR2 CNR1 COMT COQ3 CREB1 CREBBP CRPPA CTCF CTCFL CTNNB1 CYP11B2 CYP1A1 CYP1A2 CYP2C19 CYP2C9 CYP2D6 CYP2E1 CYP3A4 CYP3A5 DAPK1 DHFR DLG4 DNMT1 DNMT3A DNMT3B DNMT3L DOT1L DPH5 DRD1 DRD2 ECHS1 EED EEF1AKMT3 EGF EGFR EGR1 EHMT1 EHMT2 EP300 ERBB2 ESR1 ESR2 ETFB ETFDH EZH1 EZH2 FBL FGF2 FGFR2 FHIT FMR1 FOS FTO FYN G6PD GNAS GRIA1 GRIA2 GRIA3 GRIA4 GRIN1 GRIN2A GRIN2B GRIN2C GRIN2D GRIN3A GRIN3B GRINA GRM1 GRM5 GSR GSTP1 H3-3A H3-3B H3-4 H3C1 H3C10 H3C11 H3C12 H3C13 H3C14 H3C15 H3C2 H3C3 H3C4 H3C6 H3C7 H3C8 H4C1 HDAC1 HDAC2 HDAC9 HEMK1 HEMK2 HIF1A HMGCL HMGCR HNMT HPRT1 HRAS HRH1 HSD17B10 HSP90AA1 HSPA4 HSPA8 HTR1A HTR2A HTR3A ICMT IDH1 IDO1 IFNG IGF1 IGF2 IGFBP3 IL10 IL1B IL2 IL6 INMT INS INSR JAK2 JUN KDM1A KDM1B KDM2A KDM4A KDM4B KMT2A KMT2B KMT2C KMT2D KMT2E KMT5A KMT5B KMT5C KRAS L3MBTL1 L3MBTL3 LCMT1 LEP LIPC MAOA MAOB MAPK1 MAPK14 MAPK3 MAPT MAT1A MBD1 MBD2 MBD3 MBD3L1 MBD3L2 MBD3L3 MBD3L4 MBD3L5 MBD4 MBD5 MBD6 MCCC2 MECP2 MET METTL1 METTL16 METTL21A METTL3 MGMT MLH1 MMP2 MMP9 MPG MPHOSPH8 MRI1 MSH2 MSH6 MSMO1 MTAP MTF2 MTHFR MTR MTRR MYC NFE2L2 NFKB1 NGF NNMT NOS1 NOS2 NOS3 NQO1 NR1H2 NR3C1 NSD1 NSD2 NSD3 NSDHL NSUN2 NTMT1 NTS NUDT1 ODC1 OPRD1 OPRK1 OPRM1 PARP1 PCNA PDE4A PEMT PGR PHF1 PHF19 PIK3CA PLA2G2A PMS2 PNMT POMC PPARA PPARG PRDM2 PRDM9 PRMT1 PRMT2 PRMT3 PRMT5 PRMT6 PRMT7 PRMT8 PTEN PTGS1 PTGS2 PYCARD RAF1 RARB RASSF1 RB1 RBBP5 RELA RNMT RUNX3 SETD1A SETD1B SETD2 SETD3 SETD6 SETD7 SETDB1 SETDB2 SETMAR SFRP2 SIRT1 SLC19A1 SLC22A1 SLC22A2 SLC22A6 SLC6A3 SLC6A4 SMAD4 SMYD2 SMYD3 SNCA SOCS1 SOD1 SP1 SRC STAT3 SUV39H1 SUV39H2 SUZ12 TAC1 TACR1 TERT TET1 TET2 TGFB1 TH THBS1 TIMP3 TLR2 TNF TP53 TP73 TPMT TRDMT1 TRMT112 TRMT5 TRPA1 TSPO TYMS TYR UGT1A1 UHRF1 VDR VIM VIRMA WDR5 WDR77 WT1 ZBTB33 ZBTB4 ZFP57 ZNF445
